Source: Rummagene, which extracts columns of genes from supplementary tables. Genes are given as human symbols even where the study used another organism, and not in the table's order.

Genes (100): AIM2 ANGPTL4 ARHGEF2 AXL BACH1 CADM1 CARD19 CD109 CD52 CD82 CDKN1A CFB CHI3L1 CIB1 CITED1 COL6A1 COL6A2 CRIP1 CTNNA1 CXCL8 DBNDD2 DDR1 DRAP1 ENO2 ERO1A ESYT2 FGFRL1 FN1 FOSL1 FSTL3 GADD45A GBE1 GEM GLRX GLRX2 GNB2 GPC1 HAPLN3 HPCAL1 IGFBP3 IL18BP JMJD6 LCN2 LOXL2 LTBP3 MAP1B MT2A MTHFD2 NECTIN2 NGFR NNMT P4HA2 PDXK PEA15 PFKFB4 PHLDA2 PLAUR PLEC PMAIP1 PPFIBP1 PPL RAB36 RHOC RIN1 S100A10 S100A16 S100A4 S100A6 SDC4 SEC14L2 SERPINE1 SESN2 SH3BGRL3 SLC16A3 SLC16A6 SLC22A4 SLC25A37 SLC2A1 SOD2 SPATA13 SPHK1 STRA6 TBC1D8 TCN1 TENT5A TIMP1 TMEM45A TMSB10 TMT1B TNFRSF12A TREM1 TRIM47 TRIML2 TUT7 TYMP UBE2C UBE2J1 UCN2 UPP1 ZYX
Column: CAM4-15-e72318-s002.xlsx-Supplementary_Table_3-Unnamed_1

Genes (93): ANLN ANP32E ASF1B ASPM AURKB BIRC5 BUB1 CCNA2 CCNB1 CDC20 CDC45 CDC6 CDCA5 CDK1 CDKN3 CENPF CENPM CENPU CENPW CKS1B CKS2 DEK DHFR DNMT1 DSN1 DTL DTYMK DYNC2I2 EZH2 FABP5 FANCI FEN1 GINS2 GMNN H2AZ1 HAT1 HMGB1 HMGB2 KIF22 KIF2C KIFC1 KPNA2 LMNB1 MAD2L1 MCM2 MCM4 MCM5 MCM7 MND1 MSH2 NASP NEMP1 NUDT1 NUF2 NUSAP1 OIP5 ORC6 PBK PCLAF PCNA PHF19 POLA2 PTTG1 RACGAP1 RANBP1 RFC3 RFC4 RFC5 RNASEH2A RPL39L RRM1 RRM2 SAE1 SDF2L1 SHCBP1 SMC4 SNRNP25 TCF19 TIMELESS TK1 TMPO TOP2A TPX2 TROAP TUBA1B TUBB6 TUBG1 TYMS UBE2C UBE2T VRK1 ZWILCH ZWINT
Column: CAM4-15-e72318-s002.xlsx-Supplementary_Table_3-Unnamed_2

Genes (43): ATAD2 BLM BRIP1 CASP8AP2 CCNE2 CDC45 CDC6 CDCA7 CENPU CHAF1B CLSPN DSCC1 DTL E2F8 EXO1 FEN1 GINS2 GMNN HELLS MCM2 MCM4 MCM5 MCM6 MSH2 NASP PCNA POLA1 POLD3 PRIM1 RAD51 RAD51AP1 RFC2 RPA2 RRM1 RRM2 SLBP TIPIN TYMS UBR7 UHRF1 UNG USP1 WDR76
Column: CAM4-15-e72318-s002.xlsx-Supplementary_Table_3-Unnamed_3

Genes (54): ANLN ANP32E AURKA AURKB BIRC5 BUB1 CBX5 CCNB2 CDC20 CDC25C CDCA2 CDCA3 CDCA8 CDK1 CENPA CENPE CENPF CKAP2 CKAP2L CKAP5 CKS1B CKS2 CTCF DLGAP5 ECT2 G2E3 GAS2L3 GTSE1 HJURP HMGB2 HMMR JPT1 KIF11 KIF20B KIF23 KIF2C LBR MKI67 NCAPD2 NDC80 NEK2 NUF2 NUSAP1 PIMREG PSRC1 RANGAP1 SMC4 TACC3 TMPO TOP2A TPX2 TTK TUBB4B UBE2C
Column: CAM4-15-e72318-s002.xlsx-Supplementary_Table_3-Unnamed_4

Genes (99): ABCB5 ACSL3 ADSL AKR7A2 ALDH7A1 APOE ARPC1B ASAH1 ATP6V1B2 BNC2 C21orf91 CAPN3 CD99 CDH1 CDK2 CELF2 CHL1 CNDP2 CPNE3 CTSA CTSK CYP27A1 DNAJA4 DOCK10 EIF3E ELOVL2 ERBB3 ERGIC3 ETV5 EXOSC4 FDFT1 FOSB GLMP GNPTAB GPNMB GPR143 GRN GYG2 HACD3 HMCN1 HPGD HPS5 IGSF11 IGSF8 IRF4 JUN KLF6 LIMA1 LOXL4 LZTS1 MAGED1 MITF MLANA MLPH MTMR2 MYC MYO10 OSTM1 PIGS PIGY PIR PLK2 PLP1 PMEL PON2 PTPRZ1 QPCT RAB38 RAP2B RDH11 RELL1 ROPN1 S100B SCAMP3 SDCBP SGK3 SIRPA SLC19A1 SLC19A2 SLC24A5 SLC25A5 SLC35B4 SLC45A2 SLC7A5 SNCA SORT1 STAM STX7 SUSD5 TBC1D7 TFAP2A TM7SF3 TMEM98 TNFRSF14 TOB1 TYR VAT1 VPS35L WDR91
Column: CAM4-15-e72318-s002.xlsx-Supplementary_Table_3-Unnamed_5

Genes (84): ADAM19 ADAM28 AFF3 ATF7IP BACH2 BANK1 BCL11A BLK BLNK BTLA CCR6 CD19 CD1C CD22 CD24 CD37 CD52 CD79A CD79B CHMP7 CIITA CLEC17A CNR2 COL19A1 COL4A3 CR2 CXCR5 CYB561A3 EEF1B2 EEF1G EIF2S3 FCER2 FCMR FCRL1 FCRL2 FCRL5 FCRLA GGA2 HLA-DOB HLA-DQA2 HVCN1 IGLL1 IGLL5 IRAG2 IRF8 JCHAIN KBTBD8 MS4A1 NCOA3 NIBAN3 P2RX5 PAX5 PLEKHF2 PNOC POLD4 POU2AF1 POU2F2 PRKCB QRSL1 RACK1 RALGPS2 RHOH RIPOR2 RUBCNL SEL1L3 SELL SMIM14 SNX29 SP110 SP140 SPIB ST6GAL1 STAG3 STAP1 STRBP TCL1A TLR10 TLR9 TMEM154 TNFRSF13B TP53INP1 VPREB3 WDFY4 ZCCHC7
Column: CAM4-15-e72318-s002.xlsx-Supplementary_Table_3-Unnamed_6

Genes (200): ABCA6 ABCA8 ABI3BP ACTA2 ACVR1 ADAM12 ADAMTS12 ADAMTS2 ADGRD1 ANTXR1 AOX1 ARMCX2 ASPN BACE1 BAG2 BGN C1R C1S CALD1 CCDC80 CCN5 CD248 CDH11 CERCAM CILP CKAP4 CLEC11A CLIP3 CNN1 COL11A1 COL12A1 COL14A1 COL16A1 COL1A1 COL1A2 COL3A1 COL5A1 COL5A2 COL6A1 COL6A2 COL6A3 COL8A1 COMP CPE CPXM1 CPZ CRABP2 CREB3L1 CRISPLD2 CTSK CXCL12 CXCL14 CYBRD1 CYGB CYP1B1 DCN DDAH1 DDR2 DEPTOR DKK3 DPT EBF2 ECM2 EDNRA EFEMP2 EGFLAM EGFR EMILIN1 FAT1 FBLN1 FBLN2 FBLN5 FGF7 FIBIN FMOD FN1 FNDC1 FRMD6 FST FSTL1 GEM GFPT2 GFRA1 GLT8D2 GPC1 GPC4 GPC6 GPR176 GPX8 HSPB2 HSPB6 HSPB7 HTRA3 IGFBP6 INAFM1 INHBA ISLR ITGA11 ITGB5 ITGBL1 KAT2B KDELR2 KDELR3 LARP6 LMO7 LMOD1 LOX LOXL1 LPAR1 LTBP2 LUM LURAP1L MAP1A MFAP4 MGST1 MMP2 MOXD1 MRC2 MRGPRF MSC MT1M MXRA5 MXRA8 MYL9 NEXN NID2 NOTCH3 NTM NTRK2 NUPR1 OGN OLFML1 OLFML2B OLFML3 OMD OSR2 P3H3 PALLD PAMR1 PAPSS2 PCDH18 PCOLCE PCOLCE2 PDGFRA PDGFRB PDGFRL PDLIM2 PLA2G2A PLAC9 PLOD2 PODN POSTN PPIB PRR16 PRRX1 PRRX2 PTN RARRES2 RCN3 ROR2 SCUBE3 SDC1 SDC2 SEC24D SEMA5A SERPINF1 SFRP2 SFRP4 SH2D4A SH3D19 SH3PXD2A SLIT2 SLIT3 SMOC2 SOD3 SPARC SPOCK1 SPON1 SRPX2 STEAP1 SULF1 SUSD2 SVEP1 TAGLN TBX15 TCEAL7 TGFB3 THBS2 THY1 TIMP1 TMEM119 TMEM45A TPM1 TPM2 TWIST1 TWIST2 UCHL1 VASN VCAN WNT2
Column: CAM4-15-e72318-s002.xlsx-Supplementary_Table_3-Unnamed_7

Genes (198): A2M ABCD4 ACKR1 ADAM15 ADAMTS9 ADCY4 ADGRF5 ADGRL4 ADM5 AFAP1L1 APLNR AQP1 ARHGAP29 ARHGAP31 ARHGEF15 ASAP1 BCAM BCL6B BCR BMPR2 BMX CALCRL CARD10 CASKIN2 CAVIN2 CCL14 CD200 CD34 CD93 CDH5 CFI CLDN15 CLDN5 CLEC14A CLEC1A CNTNAP3B COL15A1 COL4A1 COL4A2 CRIP2 CYYR1 DCHS1 DIPK2B DLL4 DOCK6 DOCK9 DYSF ECE1 ECSCR EFNA1 EFNB2 EGFL7 ELK3 EMCN ENG EPAS1 EPB41L4A EPHB4 ERG ESAM EXOC3L1 F11R FABP4 FAM107A FAT4 FGD5 FKBP1A FLI1 FLT4 FZD6 GALNT18 GATA2 GIPC2 GNG11 GPR146 GRB10 GUK1 HECW2 HID1 HSPG2 HYAL2 ICA1 ID1 ID3 IFITM3 IGFBP7 IL33 IL3RA ITGA5 ITGA6 ITGB4 JAG2 JAM2 JUP KANK3 KDR KLHL3 LAMA5 LDB2 LRRC70 LUZP1 LYVE1 MALL MANSC1 MECOM MEOX1 MMRN1 MMRN2 MPZL2 MRTFB MTUS1 MYCT1 MYO15B NECTIN2 NHERF2 NOS3 NOSTRIN NOTCH4 NPDC1 NPR1 NR5A2 PALD1 PALMD PCDH1 PCDH12 PCDH17 PDE2A PDLIM1 PECAM1 PGM5 PIEZO1 PIK3R3 PKP4 PLEKHA7 PLVAP PLXNA2 PLXND1 PODXL PPM1F PPP1R13B PRCP PREX2 PTPRB PXN RALGAPA2 RAMP2 RAMP3 RAPGEF3 RAPGEF4 RASIP1 RBP7 RGL2 RHOJ RIPOR1 ROBO4 S1PR1 SCARF1 SELE SELP SH3BGRL2 SHROOM4 SLC29A1 SLCO2A1 SMAD1 SNCG SOCS2 SOX18 SPNS2 STOM SULF2 SYNPO TACR1 TAOK2 TEAD4 TEK TFF3 TGFBR2 TGM2 THBD THSD1 TIE1 TLL1 TM4SF1 TM4SF18 TMEM204 TMEM255B TNFAIP1 TNFRSF10B TNS2 TSPAN12 TSPAN15 TSPAN18 TSPAN7 USHBP1 VWA1 VWF ZNF366 ZNF385D
Column: CAM4-15-e72318-s002.xlsx-Supplementary_Table_3-Unnamed_8

Genes (436): ABCA1 ABI1 ACAA1 ACER3 ACP2 ACP5 ACSL1 ADA2 ADAMDEC1 ADAP2 ADGRE2 ADORA3 ADPGK AIF1 AKR1A1 ALDH2 ALDH3B1 AMPD3 ANKRD22 AP1B1 APOC1 AQP9 ARAP1 ARHGAP18 ARHGAP27 ARHGEF10L ARPC1B ARRB2 ASAH1 ATF5 ATG3 ATG7 ATP6AP1 ATP6V0B ATP6V0D1 ATP6V1B2 ATP6V1F BACH1 BCKDHA BCL2A1 BID BLOC1S1 BLVRA BLVRB C19orf38 C1QA C1QB C1QC C1orf162 C2 C3AR1 C5AR1 C9orf72 CALHM6 CAPG CAPZA2 CARD9 CASP1 CAT CCDC88A CCR1 CCR2 CCRL2 CD14 CD163 CD1D CD274 CD300C CD300E CD300LB CD300LF CD302 CD33 CD68 CD80 CD86 CFD CFP CIAO2A CLEC10A CLEC12A CLEC4A CLEC4E CLEC5A CLEC7A CMKLR1 CMTM6 CNDP2 CNPY3 CORO7 COXFA4L3 CPVL CREG1 CSF1R CSF2RA CSF3R CST3 CSTA CTSA CTSB CTSC CTSD CTSH CTSL CTSS CXCL10 CXCL16 CXCL8 CXCL9 CYB5R4 CYBA CYBB CYP2S1 CYRIA DAPK1 DBNL DENND1A DHRS9 DMXL2 DNAJC5B DOK1 DOK3 DPYD EBI3 EPSTI1 ETV6 EVI2A F13A1 FBP1 FCER1G FCGR1A FCGR2A FCGR2C FCGR3B FCGRT FCN1 FERMT3 FES FGL2 FKBP15 FLVCR2 FOLR2 FPR1 FPR2 FPR3 FTH1 FTL FUCA1 FUOM GAA GABARAP GALC GATM GBP1 GCA GGTA1 GK GLA GLB1 GLRX GLUL GM2A GNA13 GNA15 GPBAR1 GPR34 GPR84 GPX1 GRN GSTO1 H2BC18 HCAR2 HCAR3 HCK HERPUD1 HK2 HK3 HLA-DMA HLA-DMB HLA-DPA1 HLA-DPB1 HLA-DQA1 HLA-DQB1 HLA-DRA HLA-DRB1 HLA-DRB5 HMOX1 HPS1 HSPA6 HSPBAP1 IDH1 IFI30 IFI35 IFIT2 IFNGR1 IFNGR2 IGFLR1 IGSF6 IL10RB IL18 IL1B IL1RN IL4I1 IRF5 IRF7 ITGAX JAK2 JAML JPT1 KCNMA1 KCNMB1 KYNU LAIR1 LAP3 LGALS2 LGALS9 LGMN LILRA1 LILRA2 LILRA3 LILRA4 LILRA5 LILRA6 LILRB1 LILRB2 LILRB3 LILRB4 LILRB5 LIPA LRRC25 LST1 LTA4H LYN LYZ M6PR MACROH2A1 MAFB MAN2B1 MAPKAPK3 MARCO MERTK MFSD1 MGAT1 MIF4GD MIIP MILR1 MKNK1 MNDA MOB1A MPEG1 MPP1 MRC1 MS4A4A MS4A6A MS4A7 MSR1 MTHFD2 MTMR14 MX1 MX2 MXD1 MYD88 N4BP2L1 NAAA NADK NAGA NAGK NAIP NCF2 NCF4 NCKAP1L NCOA4 NFAM1 NFKBID NINJ1 NLRC4 NLRP3 NMI NOD2 NPC2 NPL NR1H3 OAS1 OAZ1 OLR1 OSCAR OTULINL P2RX4 P2RY12 P2RY13 P2RY14 P2RY6 PAK1 PCK2 PFKFB3 PGD PILRA PLA2G15 PLA2G7 PLAUR PLBD1 PLEK PLEKHO1 PLEKHO2 PLIN2 PLXDC2 PPM1M PPT1 PRAM1 PRKCD PSAP PSME2 PTAFR PTPRE PYCARD RAB20 RAB4B RAB8A RASGEF1B RASSF4 RBM47 RBPJ REEP4 RELT RGS10 RGS18 RGS19 RGS2 RHBDF2 RHOG RILPL2 RIPK2 RNASE6 RNASEK RNASET2 RNF13 RNF130 RNF144B RNF149 RTN1 S100A11 S100A8 S100A9 SAMHD1 SAT1 SCAMP2 SCIMP SCO2 SCPEP1 SDS SECTM1 SEMA4A SERPINA1 SERPINB1 SFT2D1 SGPL1 SH3BGRL SHKBP1 SIGLEC1 SIGLEC14 SIGLEC5 SIGLEC7 SIGLEC9 SIRPA SIRPB1 SIRPB2 SKAP2 SLAMF8 SLC11A1 SLC15A3 SLC16A3 SLC1A3 SLC25A19 SLC29A3 SLC2A5 SLC2A8 SLC2A9 SLC31A2 SLC43A2 SLC46A3 SLC7A7 SLC9A9 SLCO2B1 SMCO4 SMPDL3A SNX10 SNX6 SOD2 SPI1 SPINT2 SQOR SRC STX11 STXBP2 TALDO1 TBXAS1 TFRC TGFBI THEMIS2 TIFAB TIPE2 TLR1 TLR2 TLR4 TLR5 TLR8 TMEM106A TMEM144 TMEM176A TMEM176B TMEM37 TMEM51 TMEM86A TNFAIP2 TNFSF13 TNFSF13B TPP1 TRAFD1 TREM1 TREM2 TRPM2 TTYH3 TWF2 TYMP TYROBP UBE2D1 UBXN11 UNC93B1 VAMP8 VMO1 VSIG4 VSIR WDFY2 ZEB2 ZNF267 ZNF385A
Column: CAM4-15-e72318-s002.xlsx-Supplementary_Table_3-Unnamed_9

Genes (367): AASDHPPT AATF ACOT7 ACSL3 ADIPOR1 ADSL AHCY AIF1L AK2 ALDOA ALX1 AMZ2 ANAPC11 ANKRD54 ANP32A AP1S2 APEH APOC2 APOD APOO ARPC1A ATIC ATP1A1 ATP5F1C ATP5MC1 ATP5MC2 ATP5MC3 ATP6V1C1 ATP6V1E1 ATP6V1G1 BAIAP2 BCAN BCAS3 BCL2L13 BIRC7 BUD23 BZW2 C10orf90 C1QBP CA14 CA8 CACYBP CAPN3 CBX3 CCND1 CCT2 CCT3 CCT4 CCT6A CCT8 CDH19 CDH3 CDK2 CDK4 CEP170 CHCHD6 CHD1L CLCN7 CLNS1A CMC2 COA3 COA4 COA6 COX5B COX6A1 COX7A2 COX7A2L COX7C COX8A COXFA4 CSAG1 CSAG2 CSAG3 CSPG4 CYC1 CYP27A1 DAAM2 DAP3 DCT DCXR DDIT3 DDT DLL3 DNAH14 DNAJA4 DRG1 EDNRB EIF3C EIF3D EIF3E EIF3H EIF3L EIF3M ENO1 ENO2 ENTPD6 ERBB3 ESRP1 ETV4 ETV5 EXOSC4 FAH FAHD2B FAM162A FAM178B FARP2 FASN FASTKD4 FBXO32 FBXO7 FDFT1 FKBP4 FMN1 FXYD3 GALE GAPDH GAPDHS GAS2L3 GAS7 GCSH GDF15 GJB1 GLMP GMNN GMPR GPATCH4 GPM6B GPR137B GPR143 GPS1 GSTP1 GTF2F2 GYG2 H2AC25 H2AC6 H2AZ1 H2BC5 HAX1 HDDC2 HMG20B HMGA1 HPS4 HPS5 HSBP1 HSP90AA1 HSP90AB1 HSPA4 HSPA9 HSPD1 HSPE1 HSPH1 IGSF11 IGSF3 IGSF8 ILF2 IMMP2L INPP5F IRF4 ISYNA1 KCNJ13 LAGE3 LDHB LOXL4 LSM2 LTAP1 LZTS1 MAD2L1BP MAGEA12 MAGEA2 MAGEA2B MAGEA3 MAGEA4 MAGEA6 MAGEC1 MAGED2 MDH1 MDH2 MELTF METTL23 METTL9 MIA MIF MITF MLANA MLPH MOK MORN2 MRPL12 MRPL21 MRPL23 MRPL24 MRPL38 MRPL40 MRPS21 MRPS23 MRPS25 MRPS26 MRPS6 MSI2 MTHFS MXI1 MYO10 NARS2 NAV2 NAXE NDUFAF3 NDUFAF8 NDUFB9 NDUFS2 NEDD4L NELFCD NFYA NGRN NHP2 NICOL1 NIFK NME1 NOP58 NPM1 NSG1 NT5DC3 NUP93 OCA2 PACSIN2 PAFAH1B3 PAGE5 PAICS PAX3 PEBP1 PEG10 PEX19 PFDN2 PHACTR1 PHB1 PHF5A PHLDA1 PIGY PIR PLEKHB1 PLP1 PMEL POLD2 POLR2F POMGNT1 PPIL1 PRAME PRDX6 PRELID3B PSMB4 PSMB7 PSMD4 PTTG1 PUF60 PYGB PYURF QDPR QPCT RAB17 RAB38 RABGGTB RAD51C RAE1 RAMAC RAN RAP1GAP RGS20 ROPN1 ROPN1B RRS1 RSL1D1 RTKN RUVBL2 S100A1 S100B SAMM50 SCD SDC3 SDCBP SDHAF3 SDHC SEC11C SELENOH SF3A1 SGCD SHC4 SKP1 SLC19A1 SLC19A2 SLC24A5 SLC25A13 SLC25A4 SLC39A4 SLC45A2 SLC5A3 SLC6A15 SLC7A5 SMDT1 SMS SNCA SNRPC SNRPD1 SNRPE SOD1 SORD SORT1 SOX10 SPCS1 SRP9 ST13 ST3GAL4 ST3GAL6 ST6GALNAC2 STAM STIP1 STK32A STMN1 STOML2 STRADB STX7 STXBP1 SUPT4H1 SYNGR1 TBC1D10A TBC1D16 TBC1D7 TBCA TEX2 TFAP2A TIMM50 TMED10 TMEM147 TMEM177 TMEM255A TMX4 TOM1L1 TOMM20 TOMM22 TOMM6 TOMM7 TOP1MT TRIM2 TRIM63 TRMT112 TSNAX TTLL4 TUBB2A TUBB2B TUBB4A TYR TYRP1 UBA2 UBL3 UCHL5 UQCRH UTP18 VAT1 VDAC1 WBP11 WBP2 WDFY1 WDR43 XAGE1A XAGE1B XYLB ZCCHC17 ZNF106 ZNF280B
Column: CAM4-15-e72318-s002.xlsx-Supplementary_Table_3-Unnamed_10

Genes (38): ALOX5AP APMAP CALM1 CD160 CD244 CD247 CLIC3 CTSW FCRL6 FGFBP2 GNLY GZMB GZMM HOPX ID2 IL18RAP IL2RB KIR2DL3 KIR3DL2 KLRB1 KLRC1 KLRD1 KLRF1 MATK MYBL1 NCAM1 NCR1 NCR3 NKG7 NMUR1 PRF1 PTGDR PTPN4 SAMD3 SH2D1B TXK XCL1 XCL2
Column: CAM4-15-e72318-s002.xlsx-Supplementary_Table_3-Unnamed_11

Genes (48): ADORA2A ASB2 ASXL2 BICDL1 CBLB CCDC141 CD27 CD3E CD84 CD8A CD8B CLEC2D CRTAM CXCL13 DNAJB1 GPR171 GZMK IFNG ITGA4 ITGAE ITM2A JAKMIP1 KLHL28 LAG3 LYST MAP4K1 MCOLN2 NELL2 PAG1 PCED1B PDCD1 PRDM1 PTPN7 RAB27A RNF19A SIRPG SIT1 SMIM43 SNAP47 THEMIS TIGIT TIMD4 TNFRSF9 TNIP3 TOX TTC24 TTN ZBED2
Column: CAM4-15-e72318-s002.xlsx-Supplementary_Table_3-Unnamed_13

Genes (100): A4GALT ADAMTS1 ADAMTSL1 ADGRL2 ADIRF ANGPTL2 APP ARHGAP29 BGN BMP1 C1R CAVIN1 CAVIN3 CCDC80 CCN1 CCN2 CFH CLU CNOT12 COL15A1 COL18A1 COL4A1 COL4A2 COL6A2 COX7A1 CYB5R3 DCHS1 DPYSL3 EFEMP1 EHD2 ELN EPAS1 FAM171A1 FAP FAT4 FBN1 FLRT2 FSCN1 FSTL1 GJA1 GNG11 HSPG2 HTRA1 IFITM3 IGF2 IGFBP4 IGFBP7 JAG1 KIAA1217 LAMB1 LAMB2 LAMC1 LEPROT LHFPL6 LIMCH1 LIMS2 LMCD1 LOXL2 LRRC32 MAP1B MEOX2 MGP MMP2 NFIB NID1 NNMT NPDC1 NR2F2 NT5E NUAK1 PEAR1 PHLDB2 PLPP1 PLPP3 PLSCR4 PPIC PROCR PRSS23 PXDN RAB11FIP5 RABAC1 RBPMS RUNX1T1 S100A16 SERPINH1 SPARC SPARCL1 STC2 TFPI TGFB1I1 THBS1 THY1 TMEM204 TNXB TPBG UNC5B VCL ZEB1 ZNF423 ZNF521
Column: CAM4-15-e72318-s002.xlsx-Supplementary_Table_3-Unnamed_14

Genes (100): ACAP1 AKNA ALOX5AP ANKRD44 APOBEC3G ARHGAP15 ARHGAP25 ARHGAP30 ARHGAP4 ARHGAP45 ARHGAP9 ARHGDIB ATP2A3 BIN2 C16orf54 CCDC88B CD37 CD48 CD52 CD53 CD69 CD84 CDC42SE2 CELF2 CNTRL CORO1A CSK CXCR4 CYTH4 CYTIP DEF6 DENND1C DOCK2 DOCK8 DUSP2 EVI2B FERMT3 FGD3 FNBP1 GBP5 GPR65 GPSM3 HCLS1 IKZF1 IL10RA IL16 IL2RG INPP5D ITGA4 ITGAL ITGB2 LAIR1 LAPTM5 LCP1 LILRB3 LIMD2 LPXN LSP1 LY9 MAP4K1 MYO1G NCKAP1L NR4A2 PARP8 PARVG PIK3CD PIM2 PLCB2 PLEKHA2 PRKCB PSD4 PSTPIP2 PTK2B PTPN22 PTPN6 PTPN7 PTPRC RAC2 RASSF5 RCSD1 RGS1 RHOH RPS6KA1 SAMSN1 SASH3 SLA SNX20 SP140 STK17B TAGAP TBC1D10C TMC6 TMC8 TMSB4X TRAF3IP3 TSC22D3 TSTD1 UCP2 VAV1 WIPF1
Column: CAM4-15-e72318-s002.xlsx-Supplementary_Table_3-Unnamed_15

Genes (29): BBLN CDK5R1 CTLA4 DDX5 ICA1 IGFLR1 IL21 ITM2A KCNK5 LIMS1 LY6G5C MAF METTL8 MRPL57 NFATC1 NR3C1 PDCD1 PTPN11 PTPRC RNF19A SARDH SLA SRGN SUSD6 TBC1D4 THADA TIGIT TSPYL2 ZNF211
Column: CAM4-15-e72318-s002.xlsx-Supplementary_Table_3-Unnamed_16

Genes (28): ABLIM1 ATM CAMK4 CCR7 EEF1A1 EEF1B2 EEF1G FHIT GIMAP5 IL7R LDHB LDLRAP1 LEF1 NAP1L1 NOSIP PABPC1 PIK3IP1 RIPOR2 SARAF SELL SERINC5 SF1 TCF7 TPT1 TRABD2A TSC22D3 TXNIP UBA52
Column: CAM4-15-e72318-s002.xlsx-Supplementary_Table_3-Unnamed_17

Genes (38): ARID3B CARD16 CCR4 CCR8 CD177 DDX60 ERI1 EZH2 FAS FOXP3 GATA3 GBP5 GCHFR HNRNPC HPRT1 IL10RA IL1R2 IL2RA IL2RG IL32 LAIR2 LAYN LTB PARK7 PIM2 PMAIP1 PPP2CA RASGRP1 RORA RTKN2 S100A4 SAMD9 STAM SUMO2 TNFRSF18 USP15 WDR1 ZBTB32
Column: CAM4-15-e72318-s002.xlsx-Supplementary_Table_3-Unnamed_18

Genes (82): ABCC9 AKAP5 ANKLE1 APOBEC3A ASXL2 ATXN1 CBLB CD3E CD8A CDKN1B CLEC2D CNOT6L CTLA4 CXCL13 DENND2D DGKH DOCK8 DTHD1 DUSP4 ELAPOR1 ELF1 ENTPD1 FAM3C FBXL18 FCRL3 GBP2 GDPD1 HAVCR2 HINT3 HNRNPLL IFNLR1 IL10 INPP4B INPP5F ITGA4 ITM2A ITPKB LAG3 LYST MAPK13 MCL1 MIGA1 MTX3 NFATC1 NXNL2 ODF2L OSBPL3 PABIR3 PCED1B PCGF5 PDCD1 PDE4D PER2 PGGHG PLEKHG2 PTPRC RAB27A RGS1 RNF19A SCD5 SF3B3 SH2D2A STAT1 STAT3 TANGO2 TATDN3 TBXA2R TIGIT TLCD5 TMEM212 TNFRSF1B TNFRSF9 TP53INP1 TRAF5 TTN TXNDC11 USP33 VSIG1 VSTM4 WHRN ZNF620 ZNF79
Column: CAM4-15-e72318-s002.xlsx-Supplementary_Table_3-Unnamed_19

Genes (18): ATM ATXN7 CAMK4 CCR7 EEF1A1 EEIG1 FKBP5 GPR155 IL7R LEF1 NELL2 PIK3IP1 PPP1R2 SELL SORL1 TCF7 TSC22D3 UBA52
Column: CAM4-15-e72318-s002.xlsx-Supplementary_Table_3-Unnamed_20

Genes (205): ABCA5 ABHD12B ACAD9 ACSBG1 ADAMTS1 ADGRB1 AHNAK2 ANKRD10 ANKRD30B ANKS1A AP3M2 ARHGAP5 ARHGEF4 ATG2B ATP1B3 ATP8B3 B4GALT6 BBS5 BEGAIN BEST1 C11orf24 C3orf70 CA12 CALCOCO1 CATSPERE CCDC188 CD44 CDC16 CDC42EP3 CDH4 CELSR2 CHST3 CLCN3 CMYA5 COL16A1 COL7A1 CORO2B CREBZF CRMP1 CSGALNACT1 CSRP1 CTDSPL CTTN CYP27C1 CYP4V2 DCBLD2 DDX39B DIP2C DLGAP4 DNAJA4 DNAJC13 DOCK6 DST DVL3 DYNC1H1 EFHC1 EPG5 EVC FAM131A FARP2 FBXL2 FBXO7 FHDC1 FLCN FOXD2 GABBR1 GALNT14 GANC GAS7 GMFB GNG12 GPAT4 GPM6B GPR180 GRB10 GSK3B H3C10 HEMK2 HIBCH HSPA12A HSPG2 IGFL4 IGFN1 INPP5F ITGA3 ITGA7 ITGB3 ITIH6 KATNAL1 KAZN KCTD15 KIF13A KIFC3 KLC1 KLHL41 KPTN LAMA1 LAMA4 LAMB2 LDB3 LENG8 LPIN3 LRP2BP LUC7L LYST LZTS1 MAP4 MCOLN3 MELTF MFAP3L MFGE8 MIA MIMS2 MINDY3 MOCOS MPZ MREG MYBPHL MYO5A MYOM3 NAPB NAV1 NECTIN1 NEK3 NLGN1 NLGN3 NPHP3 NPIPA1 NPIPA3 NPIPA5 NXF1 OSTM1 PABPC1L PCGF3 PCNX4 PHLDB1 PHLPP1 PIGG PITRM1 PKD2 PKNOX2 PLA2G4C PLAT PLEKHG3 PLXNB3 PNMA1 POMT2 PRICKLE2 PRMT2 PTPRM PTPRS PTPRZ1 RAB4B RAB6B RBM25 RCBTB1 REV3L RGS12 RHOB RHOJ SAMD4A SERPINE2 SETD4 SGCD SLC10A6 SLC22A15 SLC25A27 SLC26A8 SLC4A3 SLC5A3 SLITRK2 SNRNP70 SNX25 SPATA6 SRSF6 ST3GAL4 ST6GALNAC2 ST8SIA6 STK32A STK36 TCEAL4 TEAD1 TMED10 TMEM229B TMOD1 TP53INP2 TRAF3IP2 TRIB2 TRIM9 TRPM1 TSPAN9 TTC14 TTLL3 TTLL4 TTYH1 USP31 UVSSA VARS2 VN1R1 VPS36 ZC3H7A ZMAT3 ZNF491 ZNF514 ZNF704
Column: CAM4-15-e72318-s002.xlsx-Supplementary_Table_3-Unnamed_21

Genes (431): ABI3 ACAP1 ACRBP ADA ADA2 ADAM28 ADAMDEC1 ADGRG5 ADH1C ADORA3 AKNA AKR1B1 AKR1C1 AKR1C2 AKR1C3 ALDH2 ALDOB ANKRD29 ANKRD33B ANKRD55 ANTXR2 ANXA2R APEX2 APOA1 APOC1 ARHGAP15 ARHGAP25 ARHGDIB ARID3A ARL11 ARRB2 ASAH2 ASAH2B ASGR2 ATP2A3 ATP6V0D2 ATP8A1 BCAS4 BCL11A BCL2L14 BHMT BLNK BTG2 BTK C16orf54 C1orf54 C4BPA C4BPB C5 CARD11 CBLN2 CCDC28A CCDC32 CCDC69 CCDC88C CCL18 CCL19 CCL21 CCL24 CCNQ CCR4 CCRL2 CD180 CD2 CD247 CD27 CD28 CD300LF CD37 CD3D CD3E CD3G CD40LG CD48 CD5 CD52 CD53 CD6 CD68 CD69 CD7 CD72 CD74 CD79A CD83 CD84 CD86 CD8B CD96 CDC42SE2 CEACAM21 CEBPA CENPH CEP120 CERKL CETP CFD CHDH CHIT1 CHRNA1 CHST13 CISH CLECL1 CLU CNTNAP2 CORO1A CP CREG1 CRTAM CSF2RB CTSH CTSS CXCL13 CXCL16 CYB5R4 CYBA CYP2C8 CYP2C9 CYTH1 CYTIP DAPP1 DEF6 DENND1C DENND2D DGKD DHDH DLL3 DNAJC5B DOCK11 DOCK2 DOK3 DPEP2 EAF2 EDARADD EDN3 EMG1 ERP27 EVI2A EVI2B EXOSC1 FAM107B FAM151A FBN2 FBP1 FCER1G FCRL3 FCRL5 FGD3 FKBP5 FLI1 FNDC5 FRAT1 FRAT2 FTL FUCA1 GABRR1 GALNT13 GAPT GCHFR GCNT1 GCSAM GM2A GNGT2 GP1BA GPC3 GPR160 GPR174 GPR18 GPR183 GPR35 GPR88 GPRIN3 GRAP GRAPL GRIN3A GSTA1 GSTK1 GTSF1 GZMH GZMK HAVCR2 HCLS1 HCN1 HLA-DMA HLA-DMB HLA-DOA HLA-DOB HLA-DPA1 HLA-DPB1 HLA-DQA1 HLA-DQA2 HLA-DQB1 HLA-DQB2 HLA-DRA HLA-DRB1 HLA-DRB5 HLX HS3ST2 HSH2D HTRA4 HVCN1 ICAM3 ICOSLG IGFLR1 IGSF6 IKZF1 IKZF3 IL21R IL2RG IL32 INPP5D IQGAP2 IRF8 ITGAD JCHAIN KBTBD8 KCNJ5 KCNQ1 KCTD12 KLHL6 KLRB1 LAIR1 LAPTM5 LCK LGALS2 LGALS9 LILRA4 LILRB1 LILRB4 LIPA LPAR1 LPAR5 LPCAT3 LSP1 LTA LTB LY86 LY9 LYZ MAP4K1 MEF2C MFNG MFSD6L MGAT4C MPEG1 MSL3B MYO1A MYO7B NCF1 NCR3 NELL2 NINJ2 NLRP2 NR2F1 NTS NUAK2 NUB1 NUGGC ORM2 P2RX5 P2RY10 P2RY13 P2RY14 P2RY8 PACSIN1 PAOX PCED1B PDE1A PDE6G PDE7A PHYHIPL PIK3AP1 PIK3CG PIK3IP1 PILRA PIM2 PIP5K1B PIPOX PKD2L1 PKHD1L1 PKIB PLA2G2D PLA2G7 PLAC8 PLCG2 PLCL2 PLCXD2 PLD4 PLEK PNOC POC1B POU2AF1 POU2F2 PPARG PPP1R16B PRDM8 PRIM1 PRLR PROC PRSS12 PRUNE2 PSD4 PTGER4 PTPN6 PTPRC PTPRCAP PTPRN2 RAB3C RAB42 RAB8A RASGEF1B RASSF5 RBM47 RBP5 RCSD1 RELB RFC2 RFTN1 RGN RGS7 RGS9 RHOH RHOU RILPL2 RNASE6 RNASET2 RND1 RNLS RPA2 RPA3 RPL10 RPS6KA1 RSPO3 SASH3 SCIMP SCN3A SCTR SDS SEL1L3 SELENOP SERPINB9 SERPINF2 SH2D1A SH2D1B SH2D2A SHISAL2A SIGLEC10 SIGLEC12 SIGLEC7 SIGLEC8 SIRPG SIT1 SLAMF1 SLAMF6 SLAMF8 SLC12A3 SLC1A2 SLC25A38 SLC25A53 SLC26A7 SLC27A2 SLC29A3 SLC38A1 SLC40A1 SLC45A3 SLC46A3 SLC47A1 SMAP2 SNAI3 SOCS1 SOWAHD SP140 SPOCK2 SSBP1 SSR4 ST6GALNAC1 ST8SIA4 STAP1 STK17B SURF1 SUSD3 SYK SYTL3 TAGAP TBC1D10C TBC1D22A TBC1D30 TDRD6 TESPA1 TFEB TFR2 TIFA TIFAB TIPE2 TLCD1 TLR7 TMEM156 TMEM176A TMEM176B TMEM37 TMIGD2 TMSB4X TNF TNFAIP8 TNFRSF17 TNFSF8 TOX TRAF3IP3 TRAT1 TREM2 TSLIG1 TSPAN13 TSPAN33 TST TTF1 TYROBP UBASH3A UPB1 VAV1 VAV3 VCAM1 VOPP1 WDFY4 XCL1 ZBTB18 ZC3H12D ZC4H2 ZNF101 ZNF48 ZNRF2 ZSCAN2
Column: CAM4-15-e72318-s002.xlsx-Supplementary_Table_3-Unnamed_22

Genes (648): ABCB1 ABCC9 ABCD2 ABI3 ABRACL ACAA1 ACAP1 ACOD1 ACOT2 ACP2 ACSF3 ACSL5 ACTR3 ADAM28 ADAP1 ADAP2 ADCY3 AFTPH AGAP2 AGFG2 AIM2 AKAP5 AKNA AKR1C4 AKTIP ALPK1 AMFR AMPD3 ANKRD22 ANKRD29 ANPEP APBB1IP APOBEC3F APOBEC3G APOL1 APOL2 APOL3 APOL6 ARHGAP15 ARHGAP27 ARHGAP30 ARHGAP45 ARHGAP9 ARHGEF3 ARID5A ARMH3 ARPC4 ARRB2 ARRDC1 ASCL2 ASGR1 ATF5 ATF7IP2 ATP6V0D1 B2M BATF BCL2L11 BCL3 BCL6 BICDL1 BID BIN2 BIRC3 BLOC1S2 BMAL1 BMAL2 BTN3A1 BTN3A2 BTN3A3 C12orf75 C16orf54 C19orf38 C1RL C1S C2 C2orf81 C4B_2 C5AR2 CA11 CA2 CABP4 CALCOCO2 CALHM6 CARD11 CARHSP1 CARMIL2 CASP7 CASP8 CCBE1 CCDC88B CCL16 CCL3 CCL4 CCL4L1 CCL5 CCL8 CCN4 CCR5 CCRL2 CD14 CD163 CD1D CD2 CD226 CD244 CD247 CD27 CD274 CD28 CD300A CD300C CD300LF CD38 CD3D CD3E CD3G CD4 CD40 CD47 CD48 CD5 CD53 CD6 CD7 CD72 CD74 CD80 CD82 CD84 CD86 CD8A CD8B CD96 CDC40 CDC42SE2 CEBPD CFB CFLAR CHI3L1 CHST7 CIITA CIMAP1B CLMN CORO1A CP CPPED1 CREG1 CRLF3 CRTAM CSF1 CST7 CTAGE1 CTLA4 CTSH CTSS CTSW CXCL10 CXCL16 CXCL2 CXCL9 CXCR3 CXCR6 CYB5R4 CYBA CYBC1 CYFIP2 CYLD CYTH1 CYTH4 DAZAP2 DBH DDHD1 DENND1B DENND1C DHRS1 DHRS3 DNAJC5B DNASE2 DOCK8 DOK2 DPYD DRAM1 DSE DTHD1 DTX3L DYSF ELAPOR1 ELF3 ELL EOMES EPHA1 EPSTI1 ERAP1 ERMARD EVL F11R FAM107B FAM111A FAM20A FAM20C FASLG FBP1 FBXO6 FCGR1A FCN1 FCRL6 FERMT3 FGD2 FLT3LG FLVCR2 FMNL1 FPGS FRMD4B FTL FUOM FXYD1 FYB1 GADD45B GADD45G GALM GBP1 GBP2 GBP3 GBP4 GBP5 GCH1 GCHFR GCLC GCNT1 GFI1 GGT5 GIMAP2 GIMAP4 GIMAP6 GJD3 GLDC GLRX GMFG GMIP GNB5 GNLY GPR132 GPR171 GPR65 GPR68 GSAP GSDMD GZMA GZMB GZMH GZMK HAAO HAMP HAVCR2 HCLS1 HCST HFE HGD HK3 HLA-A HLA-B HLA-C HLA-DMA HLA-DMB HLA-DOA HLA-DPA1 HLA-DPB1 HLA-DQB1 HLA-DRA HLA-DRB1 HLA-DRB5 HLA-E HLA-F HS3ST3A1 HS3ST3B1 HSD11B1 HSD3B7 ICAM3 ICOS ID2 IDNK IDO1 IFITM1 IFITM10 IFITM2 IFNAR2 IFNG IGFLR1 IKZF1 IKZF3 IL10 IL10RB IL12RB1 IL15 IL18BP IL21R IL24 IL2RA IL2RB IL2RG IL32 IL4R INHBB INPP5D IPCEF1 IRAK2 IRAK4 IRF1 IRF2 IRF8 ISG20 ITGAL ITGB2 ITGB7 ITK JAK3 JAKMIP1 JAKMIP2 JUN KBTBD8 KCNA1 KCNK6 KCNMA1 KCNMB1 KDM8 KIF19 KLHDC7B KLHL2 KLRC2 KLRD1 KMO KYNU LACTB LAG3 LAIR1 LAMP3 LAP3 LAPTM5 LAT2 LCK LCP1 LCP2 LEPR LILRA3 LILRB1 LILRB4 LLGL2 LPAR5 LPIN2 LRG1 LRRC25 LSR LY75 LY9 LYN LYRM9 MAF MAFB MAN1C1 MAN2A1 MAN2B2 MAP3K14 MAP3K7CL MAP3K8 MAP4K1 MAPK13 MBD4 MED29 MFNG MFSD2A MFSD8 MIA2 MICB MKNK1 MOB1A MOB3C MPO MPPE1 MR1 MT1E MVP MYD88 MYL12A MYLK MYO1F MYO1G MYO7A N4BP2L1 NAAA NAT1 NCF1 NCKAP1L NFKBIA NFKBIB NHERF1 NHERF2 NKG7 NLRC3 NLRC5 NMI NR1H3 NSMCE4A NTN4 NTSR1 NUBP1 NUMB OASL OCIAD2 OSCAR OTOF OXER1 P2RY14 P4HTM PARP11 PARP12 PARP14 PARP15 PARP9 PATL2 PCGF5 PDCD1 PDCD1LG2 PHF11 PI4K2B PIGR PIK3AP1 PILRA PITPNM1 PLAAT4 PLEK PLEKHF1 PLIN2 PLPP6 PNRC1 PPM1M PPP3CC PRF1 PROX1 PRR5L PSD4 PSMB10 PSMB8 PSMB9 PSME1 PSME2 PSME3IP1 PSTPIP1 PSTPIP2 PTK2B PTPN22 PTPN6 PTPN7 PTPRC PTPRCAP PZP RAB20 RAB37 RAB8A RAC2 RAP2C RARRES2 RASAL3 RASGEF1B RASGRP1 RASSF4 RASSF5 RASSF7 RCSD1 REC8 RELB RESF1 RGS14 RGS9 RHOH RILPL2 RIN3 RIPK3 RMC1 RNASET2 RNF166 RNF213 RNF34 RNF4 RPS6KA1 RRAD S1PR4 SAMD3 SAMSN1 SASH3 SCARF1 SCIMP SCP2 SCPEP1 SECTM1 SEMA4D SERPINA1 SERPINB1 SERPINB8 SERPING1 SGPP1 SH2D1A SH3BP2 SHKBP1 SIGIRR SIGLEC11 SIGLEC14 SIGLEC16 SIPA1 SIRPG SIT1 SKAP1 SLA SLA2 SLAMF1 SLAMF6 SLAMF7 SLAMF8 SLC14A1 SLC15A3 SLC16A13 SLC27A2 SLC29A3 SLC2A6 SLC30A1 SLC31A2 SLC41A2 SLC47A1 SLC6A1 SLC6A12 SLC8A1 SLC8B1 SLC9A7 SLCO2B1 SLFN12L SMAP2 SMCO4 SMIM43 SNX20 SOD2 SOWAHD SP100 SP140L SPATA13 SPI1 SPN SPOCK2 SQOR SSTR2 STARD4 STAT1 STAT3 STAT4 STAT5B STX11 STX4 STXBP2 SULT1A1 SUN2 SUSD3 SUSD6 SYTL3 TAB2 TANK TAP1 TAPBP TAPBPL TARP TBC1D10C TBC1D2 TC2N TCIRG1 TFEC TGFB1 TGFB1I1 TGM2 THBS1 THEMIS THSD4 TIFA TIGIT TIPE1 TIPE2 TLE5 TLR2 TLR6 TLR8 TMC8 TMEM102 TMEM123 TMEM170A TMEM175 TMEM176A TMEM176B TMPRSS3 TNF TNFAIP3 TNFRSF10A TNFRSF1B TNFRSF4 TNFRSF9 TNFSF13 TNFSF14 TNIP1 TNIP3 TOGARAM2 TOX TOX2 TPRG1 TRADD TRAF3IP3 TRIM21 TRIM22 TRIM8 TTC39B TUBA4A TXK TXNDC11 TYMP UBA7 UBASH3A UBASH3B UBE2F UBE2L6 UBE2QL1 UNC13D UNC5A VAMP5 VAMP8 VASN VASP VAV1 VNN1 VNN2 VPS13C WAS WIPF1 WTAP XPO6 ZAP70 ZBED1 ZBTB32 ZC3H12A ZC3H12D ZDHHC18 ZNF101 ZNF438 ZNF831 ZNRF2
Column: CAM4-15-e72318-s002.xlsx-Supplementary_Table_3-Unnamed_23

Paper: PMC13620285 (part 1 of 2)
